Paper: PMC10814769
Source: Rummagene, which extracts columns of genes from supplementary tables. Genes are given as human symbols even where the study used another organism, and not in the table's order.

Column: cancers-16-00312.nxml-Table_1-AP_Component
Genes (5): PDIA3 PSMB8 PSMB9 TAP1 TAP2
